Paper: PMC10667233
Source: Rummagene, which extracts columns of genes from supplementary tables. Genes are given as human symbols even where the study used another organism, and not in the table's order.

Column: 41598_2023_46841_MOESM1_ESM.docx-0-Target
Caption: Human cancer-relevant target proteins (Table **S1**)  Supplementary Information
Genes (76): ABCB5 AKT1 AKT1S1 ARAF ARNT AURKA BECN1 BRAF CBLB CBLC CCND2 CCNE1 CD44 CDC42 CDK4 CDK6 CDKN2A CDKN2B CDKN2C CTNNB1 DACH1 E2F1 EPHA2 ERBB2 FGFR4 FOXO1 FZR1 GLIS1 GLIS2 GRM1 HGF HIF1A HRAS IGF1R KAT2A KDELR2 KEAP1 LATS2 MAP2K3 MAP2K5 MAP2K6 MAP3K5 MAPK14 MDM2 MDM4 MET MSH2 MYC NF1 NF2 NFIC NSD3 PDGFRA PIK3R1 PTEN RAF1 RASSF1 RB1 RELA ROS1 SFN SMAD1 SMAD2 SOX3 STK11 STK3 STK4 TCF3 TEAD2 TERT TNFRSF1A TP53 TSC1 TTYH2 YWHAG YWHAZ
